Paper: PMC13553768
Source: Rummagene, which extracts columns of genes from supplementary tables. Genes are given as human symbols even where the study used another organism, and not in the table's order.

Column: DataSheet1.xlsx-filtered-gene; DataSheet1.xlsx-raw-gene
Genes (29): ADAM21, ADH1B, ATF3, CAPN8, CCDC198, CHODL, CHP2, CLDN18, CXCL1, CXCL2, CYP24A1, DAW1, DOC2B, FABP4, FKBP1B, GAS2L2, HEMGN, KCTD17, LRRC3B, LRRK2, MN1, NCCRP1, PPBP, PTHLH, SDK2, STMND1, TBX15, TENM3, TMEM158

Column: DataSheet2.xlsx-Sheet1-Unnamed_0
Genes (434): ABCC3, ACE, ACE2, ACOT11, ACSL3, ADAMTS18, ADGRF1, AGPAT2, AGTR2, ALDH2, ALOX5, AMBP, AMIGO2, ANG, ANGPTL4, ANKRD22, ANKRD53, ANKRD55, ANO3, ANXA1, ANXA2, ANXA4, AOC1, AOX1, APOL1, ARG2, ARHGEF35, ARID5A, ARID5B, ARL9, ATF3, ATOH8, ATP12A, AVPR1B, B3GNT3, B3GNT7, B4GALNT2, B4GALNT3, BAIAP3, BATF, BCL2L10, BEX1, C11orf87, C15orf62, C1orf116, C2CD4A, C2CD4B, C3, C3orf52, C3orf80, C4BPA, C4BPB, C6orf132, CA8, CALB2, CALCR, CAPN13, CATSPERB, CBLN1, CBLN2, CBLN4, CCDC54, CCL13, CCL18, CD207, CD36, CD55, CDA, CDK5R1, CGA, CHI3L1, CHI3L2, CHIA, CHP2, CHST1, CLDN1, CLDN10, CLDN3, CLDN4, CLNK, CLU, COL22A1, COMP, CP, CREB3L4, CSF2RA, CTSV, CXCL1, CXCL14, CXCL17, CXCL2, CXCL8, CYP24A1, CYP2C18, CYP4F3, DCHS2, DCT, DDIAS, DDX52, DEFB1, DEPP1, DHRS3, DKK2, DLG2, DNAH8, DNER, DSC2, DUSP1, DUSP2, DUSP23, DYNLT3, EDN1, EFNA1, ELF3, ELOVL7, EML5, ENTPD8, EPHA3, EPOP, EPS8L3, ERBB3, ERFE, ERMN, ERP27, ERRFI1, ERVMER34-1, ESR2, ETV4, F2, FBN2, FBXL16, FETUB, FGB, FGF18, FGFBP3, FHDC1, FILIP1, FLT3, FN1, FOXB1, FUT2, FXYD3, FYB2, G6PC1, GABARAPL1, GABRE, GAL, GALE, GALNT12, GALNT15, GALNT9, GAST, GBP2, GDF15, GLI1, GNA15, GOLT1A, GPR15LG, GPRC5A, GPRC5C, GPX2, GPX3, GRAMD1C, GRB7, HABP2, HAL, HAP1, HES2, HHIP, HK2, HK3, HKDC1, HNF1B, HPCAL4, HPN, HPSE, HRCT1, HRH1, HROB, HS3ST3B1, HSPB8, HTATIP2, HTR1D, HTR1F, HYAL3, ID1, IDO1, IER3, IGFBP1, IL19, IL1A, IL1R2, IL33R, IL4R, IL6R, IMPG1, INAVA, INHBB, INPP5J, INSYN1, IRX3, ISL1, ITGA3, ITGB4, IYD, KCNG1, KCNIP1, KCNK5, KIF12, KIF26A, KLB, KLF6, KLK10, KMO, KREMEN2, KRT23, KRT6A, KRT7, KRT80, KSR1, LAMB3, LAMB4, LAMC2, LBP, LCNL1, LEMD1, LIF, LIMS4, LINGO4, LOC102724428, LPIN3, LRATD2, LRG1, LRP2, LRP4, LRRC17, LRRC31, LRRC52, LRRN1, LURAP1L, LYPD3, MAB21L1, MAFF, MAFK, MAOA, MARCO, MEGF6, MET, MFAP5, MFHAS1, MGST1, MISP, MMP1, MMP10, MMP7, MOCOS, MRAP2, MSRB1, MST1R, MT1G, MT1H, MT1M, MT2A, MUC16, MUC20, MUC7, MVP, NABP1, NCCRP1, NCMAP, NCOA7, NECTIN4, NNMT, NOX4, NPAS3, NPR1, NPTX2, NRK, NUPR1, ODAM, OLFM1, OLFM4, OPRK1, ORM1, ORM2, OSGIN1, OSM, PAEP, PAGE1, PCARE, PCOLCE2, PCP4L1, PDE6A, PDGFA, PDK4, PDZK1IP1, PFKP, PHACTR3, PHYHIPL, PIGR, PIK3IP1, PLA2G2A, PLA2G4E, PLAAT3, PLAAT4, PLEKHN1, PLPPR5, PLSCR2, PLXNA4, POU2F3, PPM1M, PRB3, PRR19, PRRG4, PRRX2, PRSS22, PRSS35, PTCHD1, PTPRR, RASA4, RASSF2, RBP4, RDH10, RETREG1, RGS7, RHEBL1, RHPN2, RIMKLB, RIN2, RNF39, RPS6KA5, S100A10, S100A2, S100P, S1PR5, SAA1, SACK1G, SCEL, SCGB2A2, SCUBE1, SDC1, SDC4, SDCBP2, SDK2, SECTM1, SERPINA1, SERPINB8, SERTAD4, SERTM2, SESTD1, SEZ6L, SFN, SGSM1, SH2D1B, SH3GL2, SLC10A6, SLC15A1, SLC16A6, SLC1A1, SLC24A4, SLC26A2, SLC26A7, SLC2A9, SLC35C1, SLC37A2, SLC44A4, SLC46A2, SLC5A1, SLC60A1, SLC6A12, SLC7A2, SLCO4A1, SLPI, SMIM31, SNRNP25, SOX9, SPDEF, SPINK5, SPINK8, SPINT1, SPP1, SPX, ST6GAL1, STC1, STK26, STUM, SYNDIG1, SYNE2, SYT13, SYT2, SYTL5, TACC2, TAGLN2, TCEAL5, TCIM, TCN1, TEAD4, TENM2, THBD, THEM5, TMBIM1, TMC5, TMEM132B, TMEM140, TMEM252, TMEM63C, TMEM92, TMPRSS13, TNFRSF11B, TNFRSF12A, TNFSF10, TOM1, TRIB1, TRPM8, TSPAN12, TSPAN15, TSPAN8, TSPO, TTC39A, TUBA4A, TUBB8, TWF2, VWA7, WDR72, WFDC1, WFDC8, WNT7A, ZC3H12A, ZCCHC12, ZCCHC18, ZNF165, ZNF541, ZNF559-ZNF177, ZNF728
